Paper: PMC10874454
Source: Rummagene, which extracts columns of genes from supplementary tables. Genes are given as human symbols even where the study used another organism, and not in the table's order.

Column: 41467_2024_45719_MOESM1_ESM.pdf-1-Protein
Genes (6): GATA3, HAND1, ISL1, NANOG, SOX2, TFAP2C

Column: 41467_2024_45719_MOESM4_ESM.xlsx-Supplementary_Data_1-gene_name
Genes (2100): A4GALT, AASS, ABCA2, ABCA7, ABCC8, ABCD1, ABCD3, ABCG2, ABHD11, ABHD15, ABHD8, ABTB1, ABTB3, ACADL, ACADS, ACAN, ACBD7, ACHE, ACKR3, ACOT1, ACOT2, ACOT4, ACOX3, ACOXL, ACP3, ACSBG1, ACSF2, ACSL1, ACSS2, ACTC1, ACTG2, ACTR1B, ACVR1, ADA2, ADAM19, ADAM22, ADAM23, ADAM33, ADAM8, ADAMTS1, ADAMTS14, ADAMTS15, ADAMTS17, ADAMTS18, ADAMTS20, ADAMTS3, ADAMTS4, ADAMTS5, ADAMTS9, ADAMTSL2, ADAMTSL4, ADARB2, ADAT2, ADAT3, ADCK2, ADCK5, ADCY1, ADCY5, ADCYAP1R1, ADD2, ADGRA2, ADGRB1, ADGRD1, ADGRG1, ADGRG6, ADGRV1, ADM, ADRA2A, ADRA2C, AFAP1, AFAP1L2, AFF2, AGAP3, AGPAT2, AGPAT3, AHDC1, AHNAK, AIF1L, AJAP1, AJUBA, AK1, AK4, AK5, AKAP7, AKTIP, ALAD, ALDH1A2, ALDH1B1, ALDH1L2, ALDH4A1, ALKBH8, ALMS1, ALOX5, AMER1, AMER2, AMFR, AMOT, AMOTL1, AMOTL2, AMPH, ANK2, ANKH, ANKRD13B, ANKRD36, ANKRD36C, ANKRD44, ANKRD54, ANKRD63, ANKRD9, ANO1, ANO9, ANOS1, ANP32B, ANXA1, ANXA11, ANXA2, ANXA3, ANXA4, ANXA9, AP1S1, AP1S2, AP3B2, AP5B1, AP5Z1, APLNR, ARAP2, ARAP3, ARC, ARFGEF3, ARHGAP10, ARHGAP18, ARHGAP24, ARHGAP27, ARHGAP28, ARHGAP29, ARHGAP6, ARHGAP8, ARHGEF17, ARHGEF25, ARHGEF3, ARID3A, ARID5B, ARL15, ARL4D, ARL6IP5, ARMCX3, ARMCX6, ARNT2, ARRB1, ARRDC4, ARSD, ARSG, ASAH1, ASAP2, ASF1B, ASGR1, ASIC2, ASPG, ASTN1, ASTN2, ASXL1, ATCAY, ATG4D, ATL1, ATOX1, ATP10D, ATP12A, ATP13A2, ATP1A1, ATP1A2, ATP1A3, ATP1B2, ATP2B1, ATP2B4, ATP2C2, ATP6V0A4, ATP6V1C2, ATP7B, ATXN7L1, AUTS2, AXIN2, B2M, B3GALT1, B3GALT4, B3GALT5, B3GNT9, B4GALT1, B4GALT6, BACH2, BAG3, BAHCC1, BAMBI, BARX1, BCAR3, BCAT1, BCL11A, BCL2L2, BCL3, BCL6, BCL7C, BCOR, BCORL1, BEGAIN, BEND3, BEND7, BHLHE22, BHLHE40, BHLHE41, BLOC1S3, BMAL2, BMERB1, BMF, BMP4, BMP7, BMPER, BMPR2, BNIPL, BOC, BOK, BORCS6, BRICD5, BRSK2, BSN, BST2, BTBD17, BTBD6, BTG2, C11orf96, C13orf42, C16orf54, C16orf89, C1R, C1orf115, C1orf116, C1orf159, C1orf21, C1orf35, C1orf94, C21orf91, C2CD2, C2CD2L, C2CD4B, C2CD4D, C2orf72, C3orf18, C3orf80, C8orf58, C9orf40, CA10, CA11, CA12, CA13, CA2, CA5B, CA8, CAB39L, CABP1, CACHD1, CACNA1A, CACNA1B, CACNA1C, CACNA1H, CACNB3, CACNG4, CACNG5, CACNG7, CADM1, CADM2, CADPS, CALB1, CALCOCO1, CALCR, CALN1, CAMK1D, CAMK2D, CAMK2N1, CAMKK1, CAMKV, CANT1, CAPG, CAPN2, CAPN5, CAPS, CARMIL3, CASZ1, CAV1, CAVIN1, CBLN1, CBX6, CCBE1, CCDC102A, CCDC106, CCDC112, CCDC120, CCDC126, CCDC136, CCDC141, CCDC167, CCDC169, CCDC177, CCDC181, CCDC69, CCDC71L, CCDC74B, CCDC85C, CCDC88A, CCDC92, CCKBR, CCN1, CCND1, CCND2, CCND3, CCNDBP1, CCNG2, CCNI2, CCNJL, CCSAP, CD109, CD200, CD44, CD55, CD99, CDC42BPG, CDC42EP1, CDC42EP2, CDC42EP4, CDC42SE1, CDC50A, CDCA7L, CDH1, CDH2, CDH7, CDK2, CDK5R1, CDKL5, CDKN1A, CDKN1C, CDON, CDX2, CEACAM19, CEBPA, CEBPB, CEBPD, CEBPZOS, CECR2, CELF2, CELF5, CEMIP, CEND1, CERCAM, CERS4, CFAP410, CFAP69, CGN, CHD3, CHGA, CHGB, CHIC1, CHMP4C, CHN2, CHRD, CHRM3, CHRNA3, CHRNA5, CHRNB2, CHST1, CHST14, CHST15, CHST2, CHST4, CHST9, CIART, CIMAP3, CITED2, CKMT1A, CLCN4, CLDN1, CLDN10, CLDN11, CLDN23, CLDN4, CLDN7, CLEC14A, CLIC5, CLIP3, CLOCK, CLTB, CMBL, CMPK2, CMYA5, CNKSR2, CNMD, CNN1, CNTLN, CNTN2, CNTN3, CNTN4, CNTNAP1, CNTNAP2, CNTNAP3, CNTRL, COL11A1, COL11A2, COL13A1, COL16A1, COL25A1, COL26A1, COL4A5, COL4A6, COL5A2, COL6A3, COL9A1, COL9A2, COL9A3, COLEC12, COMT, COMTD1, COPE, CORO1B, CORO2A, CPEB2, CPEB4, CPLX2, CPNE8, CPT1A, CPZ, CRACD, CRACDL, CRADD, CRB2, CRB3, CREB3, CREB3L2, CRIM1, CRIP2, CRIPTO, CRIPTO3, CRLF1, CRTAC1, CRTC3, CRYBG1, CRYM, CSAD, CSF1, CSF2RA, CSMD2, CSRNP1, CSRNP3, CSRP1, CTDSP1, CTF1, CTIF, CTSC, CTSH, CTSL, CTSO, CTSV, CUEDC1, CUZD1, CXCL5, CXXC5, CYB561, CYP11A1, CYP1B1, CYP26A1, CYP27C1, CYP2S1, CYP2U1, CYP4V2, DAAM2, DAB2, DACT1, DAG1, DAPK3, DBI, DBNDD1, DCAF12L1, DCBLD1, DCDC2, DCTN3, DCX, DDAH2, DDIT4, DECR2, DEPP1, DGCR6, DGKH, DHX32, DIO2, DIO3, DIRAS1, DISP2, DLC1, DLG2, DLGAP1, DLGAP4, DLK1, DLL1, DLX2, DLX3, DLX4, DLX5, DLX6, DMD, DMRTA1, DMRTA2, DNAAF9, DNAH11, DNAJC1, DNAJC15, DNAJC6, DNAL4, DNASE2, DNM1, DOC2A, DOC2B, DOCK11, DOCK9, DOK4, DOK6, DOP1B, DPF1, DPM3, DPPA4, DPYSL3, DPYSL5, DSC2, DSE, DTX4, DUSP2, DUSP3, DUSP5, DUSP6, DUSP8, DUSP9, DYNC2H1, DYRK3, E2F2, E2F7, EBF3, ECEL1, EDNRB, EEF1A2, EFEMP2, EFHD1, EFNA1, EFNA5, EFNB1, EFNB2, EFS, EGFR, EHD1, ELAVL2, ELF1, ELF3, ELF4, ELFN1, ELMO1, ELMO3, ELOVL1, EMID1, EMILIN2, EMILIN3, EML3, EN1, ENC1, ENDOD1, ENDOG, ENDOV, ENG, ENO2, ENPEP, ENTPD4, ENTREP2, EOLA1, EPAS1, EPB41L3, EPB41L4A, EPDR1, EPHA7, EPHB1, EPHB3, EPN3, EPOP, EPS8, EPS8L2, ERN1, ERRFI1, ERVMER34-1, ESRP2, ESRRA, ESRRG, ESYT2, ETS1, ETS2, ETV1, ETV3, ETV4, EVA1B, EXOG, EYA2, EZR, F2R, FAAP24, FAM110A, FAM110B, FAM114A1, FAM124A, FAM149A, FAM156A, FAM171B, FAM184A, FAM20A, FAM216A, FAM227A, FAM3A, FAM43A, FAM43B, FAM78B, FAM89A, FASTK, FAT2, FAT3, FAT4, FBLIM1, FBLN1, FBLN2, FBN2, FBN3, FBRS, FBXL14, FBXL7, FCGBP, FCHO1, FCSK, FDX1, FES, FEZ1, FEZ2, FEZF1, FGD4, FGD5, FGF19, FGF2, FGF4, FGFBP3, FGFR3, FGFRL1, FHIP1A, FHIP2B, FHL1, FHL2, FIBCD1, FIGNL2, FILIP1, FILIP1L, FKBP5, FKBP9, FLNC, FLRT3, FLT1, FMC1-LUC7L2, FMN2, FN1, FOSL2, FOXB1, FOXD3, FOXF2, FOXH1, FOXI3, FOXJ1, FOXK1, FOXO4, FOXO6, FREM1, FREM2, FRMD4B, FRMD5, FRMD6, FRMD8, FRRS1, FSCN1, FSD1L, FSIP2, FST, FSTL1, FUOM, FURIN, FUT4, FUT8, FXR2, FXYD5, FXYD7, FZD1, FZD4, FZD7, FZR1, GAB2, GABBR1, GABRA3, GABRE, GABRP, GADD45A, GADD45B, GAL, GAL3ST3, GALE, GALNT10, GALNT14, GALNT16, GALNT3, GALNT6, GAP43, GAREM2, GARNL3, GAS1, GAS2L1, GAS7, GASK1A, GATA2, GATA3, GATA5, GATA6, GBA1, GCLM, GCNT2, GDAP1, GDAP1L1, GDF15, GDF3, GDF6, GDPD2, GDPD5, GFOD1, GFPT2, GFRA1, GJD2, GK, GLB1, GLB1L3, GLCE, GLI1, GLIPR2, GLIS1, GLP1R, GLS2, GLTP, GMPR, GNAO1, GNAZ, GNG2, GNG3, GNPNAT1, GNPTAB, GORASP1, GPAT3, GPATCH4, GPC1, GPER1, GPR135, GPR157, GPR160, GPR176, GPR3, GPR37, GPR63, GPR78, GPR85, GPRASP2, GPRASP3, GPRC5A, GPRC5B, GPRC5C, GPSM3, GRAMD2B, GRAMD4, GREB1L, GREM2, GRHL1, GRHL2, GRHL3, GRIA4, GRID2, GRIK3, GRIN2A, GRIN2B, GRIN3A, GRM8, GRPR, GSN, GSTK1, GSTO1, GUCY1A2, GVQW3, GYPC, H3C15, HAAO, HABP4, HAGH, HAND1, HAPLN1, HAPLN3, HAS3, HCN1, HCN2, HDAC10, HDAC9, HDHD3, HDIP1, HEBP1, HECA, HECW1, HEG1, HELB, HELLS, HERPUD1, HES1, HES3, HEY1, HHLA1, HIC1, HIC2, HID1, HIF3A, HIP1R, HLA-DQB1, HLA-E, HMGN5, HMX1, HOMER2, HOMEZ, HOXC13, HPCAL1, HPGD, HPS6, HPSE, HRH3, HS1BP3, HS3ST1, HS3ST2, HS6ST1, HS6ST3, HSD11B2, HSD17B11, HSPA12A, HSPA12B, HSPB1, HSPB8, HSPE1, HTR1D, HTR3A, HTRA1, HTRA2, HTRA3, HYPK, ICA1L, ID1, ID2, ID3, ID4, IDH2, IDO1, IER5, IER5L, IFI6, IFITM1, IGDCC3, IGF2, IGFBP3, IGFBP5, IGFBP7, IGSF3, IGSF9B, IL11, IL17D, IL17RC, IL17RE, IL1R1, IL21R, ILK, INHBE, INKA2, INO80D, INPP1, INPPL1, IQSEC2, IRAK1BP1, IRF1, IRF2BP2, IRF4, IRS1, IRS4, IRX1, IRX3, ISL1, ISY1-RAB43, ITGA2, ITGA5, ITGA6, ITGAV, ITGB8, ITM2B, ITPKA, ITPKB, ITPKC, ITPR1, ITPRIPL2, ITSN2, JADE1, JADE3, JAKMIP1, JAKMIP3, JARID2, JCAD, JDP2, JMJD1C, JOSD2, JPH1, JPH2, JPH4, JUN, JUNB, JUND, JUP, KALRN, KANK1, KANK3, KANK4, KAT2B, KAT6B, KCND2, KCNH5, KCNJ12, KCNK1, KCNK12, KCNK13, KCNN1, KCNN2, KCNN4, KCNT2, KCNV1, KDM4B, KDM6B, KDM7A, KDR, KHDRBS2, KHDRBS3, KIAA0040, KIAA0408, KIAA0825, KIAA1217, KIAA1549L, KIF13B, KIF17, KIF21B, KIF26B, KIF5A, KIF5C, KIFC2, KIFC3, KIT, KITLG, KIZ, KLF13, KLF2, KLF4, KLF5, KLF6, KLHDC8A, KLHL17, KLHL3, KLHL4, KLKB1, KLRG2, KMT5A, KREMEN1, KRT18, KRT19, KRT7, KRT8, KRT80, KSR2, L3MBTL4, LAMA1, LAMA5, LAMB1, LAMB2, LARGE2, LATS2, LBHD1, LCAT, LCK, LCP1, LCTL, LDAF1, LEFTY1, LEFTY2, LEPR, LEPROT, LFNG, LGALS3, LHFPL4, LHFPL6, LHX4, LIMA1, LIME1, LIMK2, LIN37, LIN7B, LIX1L, LLGL2, LMF1, LMNA, LMNTD2, LMO7, LNX1, LONRF2, LOXL3, LPAR3, LPAR4, LPAR5, LPIN1, LRAT, LRATD2, LRCH1, LRCH4, LRFN1, LRGUK, LRIG1, LRP10, LRP2, LRP4, LRRC1, LRRC20, LRRC32, LRRC34, LRRC49, LTBP1, LTBR, LTK, LYN, LYPD1, LYPD6, LYSMD2, LZTS1, MACIR, MACROH2A2, MAF, MAFB, MAFF, MAGED1, MAGI2, MAGI3, MAMDC2, MAML2, MAN1A1, MAN2B2, MANBA, MANEAL, MAP1B, MAP2, MAP2K6, MAP3K1, MAP3K10, MAP3K5, MAP3K8, MAP7D1, MAPK13, MAPK14, MAPK4, MAPRE2, MAPT, MARCHF1, MARCHF4, MARCKS, MARK1, MASP1, MAT1A, MBNL2, MBNL3, MCF2L2, MCOLN1, MCRIP1, MDFI, MDGA1, MED12L, MED18, MEDAG, MEGF10, MET, METRNL, METTL8, MEX3B, MEX3D, MFAP3L, MFSD2A, MGAT3, MGAT4C, MIB2, MICAL2, MICALL1, MID1, MIDEAS, MINAR1, MIPOL1, MIX23, MKX, MLLT6, MMP14, MMP15, MMP16, MMP2, MMP23B, MMP25, MN1, MND1, MOB3B, MORC4, MPC2, MPG, MPP1, MPZL1, MRAP2, MROH1, MSX2, MT1E, MT1F, MT1G, MT1H, MT1X, MT2A, MTARC2, MTCL3, MTMR10, MTMR11, MTMR6, MTSS2, MTX3, MUC4, MVB12B, MVD, MVK, MX1, MXI1, MXRA5, MXRA7, MXRA8, MYB, MYCL, MYL12B, MYL6, MYLK3, MYO10, MYO15B, MYO1C, MYO5A, MYO5B, MYOCD, MYOF, MYORG, MYOZ3, MZT2B, NABP1, NACC2, NADSYN1, NANOG, NANOGP8, NAP1L2, NATD1, NAV3, NBEA, NDRG1, NDRG2, NEB, NECAB1, NECAB3, NECAP2, NECTIN2, NEDD9, NELL2, NEU1, NEURL1B, NFAM1, NFIA, NFIL3, NFKB1, NFKB2, NFKBIA, NFKBIL1, NHERF1, NIBAN1, NICOL1, NINL, NKAIN1, NKAIN3, NKX2-5, NKX3-1, NKX3-2, NLGN1, NLGN3, NOG, NOPCHAP1, NOS1, NOTCH1, NOTCH2NLC, NOTUM, NOVA1, NOVA2, NPAS1, NPBWR1, NPFFR2, NPIPA2, NPR1, NPR2, NPTX1, NR2F2, NR2F6, NR5A1, NRIP1, NRK, NRP1, NRXN2, NSDHL, NTN1, NTNG1, NTS, NTSR1, NUAK1, NUAK2, NUDT18, NUDT3, NXPH2, NXPH3, OAF, OBSL1, ODF2, OGFR, OLFML2A, OLFML2B, OLFML3, ONECUT2, OPCML, OPN3, OPTN, OSBPL5, OSBPL9, OSTF1, OTX2, OVOL1, OVOL2, P2RX4, P2RY1, P2RY2, P4HA2, PACSIN3, PAK6, PALD1, PALLD, PALS2, PAPLN, PAPSS2, PAQR5, PARM1, PARP14, PARVA, PBXIP1, PCDH10, PCDH17, PCDH9, PCDHAC2, PCDHB12, PCLO, PCNX2, PCSK5, PCSK6, PCYT2, PDE10A, PDE3A, PDGFB, PDGFRB, PDLIM1, PDLIM2, PDLIM3, PDZD2, PDZD4, PEDS1, PEDS1-UBE2V1, PELI3, PEX6, PFKL, PGAP4, PGBD5, PGCKA1, PGM2L1, PGP, PHC1, PHC2, PHETA2, PHLDB3, PHYHIP, PI4K2B, PIANP, PIEZO1, PIEZO2, PIK3R5, PIM2, PIM3, PINK1, PIPOX, PITX1, PKDCC, PKIA, PKLR, PKN3, PKNOX2, PKP1, PKP2, PKP3, PLA2G2A, PLAT, PLCH1, PLCL2, PLEKHA6, PLEKHA7, PLEKHB1, PLEKHG4B, PLEKHH2, PLEKHH3, PLEKHM2, PLK2, PLOD2, PLP1, PLPP1, PLPPR5, PLXNA2, PLXNA4, PLXNC1, PLXND1, PMM1, PNMA3, PNPLA5, POLD4, POLR3G, POSTN, POTEC, POU2F2, POU3F1, POU3F3, POU3F4, POU4F1, PPARGC1A, PPARGC1B, PPCS, PPFIA3, PPFIA4, PPFIBP2, PPIB, PPIC, PPM1E, PPM1L, PPP1R13L, PPP1R15A, PPP1R16B, PPP1R17, PPP1R1B, PPP1R3D, PPP1R3F, PPP1R9B, PPP2R2B, PPP2R2C, PPP2R5B, PPP3CC, PRADC1, PRC1, PRDM14, PRDX4, PRELID2, PREX1, PREX2, PRICKLE1, PRICKLE2, PRICKLE3, PRKCB, PRKCD, PRKCH, PRKCQ, PRKD1, PRLR, PROCR, PRODH, PROKR1, PROM2, PROS1, PROSER2, PRPH, PRR14, PRR15, PRR36, PRR5-ARHGAP8, PRRG4, PRRT1B, PRRT2, PRRT4, PRSS12, PRSS23, PRSS27, PRSS8, PRTG, PSAT1, PSD4, PSIP1, PSMB8, PSMD9, PSTPIP2, PTAR1, PTGR3, PTH1R, PTK2B, PTK7, PTPN3, PTPN5, PTPRD, PTPRF, PTPRG, PTPRM, PTPRU, PTPRZ1, PTS, PURA, PWWP2B, PXN, PYGL, PYGM, QPCT, QPRT, QSER1, RAB11FIP1, RAB20, RAB25, RAB31, RAB32, RAB38, RAB39A, RAB3A, RAB3C, RAB4B, RAB6B, RABEP2, RABGAP1L, RABGGTA, RAI1, RAP2B, RAPGEFL1, RARRES2, RASA3, RASEF, RASGEF1B, RASGRF1, RASGRP1, RASGRP2, RASL10A, RASL12, RASSF1, RASSF10, RASSF2, RASSF5, RASSF7, RASSF9, RBBP8NL, RBFOX3, RBM38, RBM43, RBMS3, RBP1, RCAN1, RCAN2, RCOR2, REEP4, REPIN1, RESF1, RET, RFLNA, RGL2, RGMA, RGPD6, RGS17, RGS3, RGS7, RGS7BP, RHBDF1, RHOB, RHOBTB3, RHOC, RHOD, RHOU, RIF1, RILP, RIMBP3, RIMKLA, RIN3, RIPK4, RIPOR1, RIPOR2, RND3, RNF112, RNF125, RNF149, RNF152, RNF19B, RNF215, RNF217, RNF43, RNPEPL1, ROR1, ROR2, RORB, RPL18A, RPP25, RPS6KA4, RRAGD, RREB1, RRP15, RSPO4, RTL5, RTN2, RTN4RL1, RTN4RL2, RUBCNL, RUNX1, RYR2, S100A11, S100A13, S100A16, SACK1B, SACS, SALL2, SAMD1, SAMD11, SAMD14, SAMD4A, SAMHD1, SAP30L, SAPCD2, SARM1, SASH1, SATB1, SBK2, SCARA3, SCARF2, SCHIP1, SCN4A, SCN8A, SCO2, SCRN2, SCUBE3, SDC1, SDC2, SDC4, SDK1, SDK2, SEC14L5, SELENOM, SELENOO, SEMA3A, SEMA3B, SEMA3C, SEMA3D, SEMA3E, SEMA3F, SEMA3G, SEMA4A, SEMA5A, SEMA6D, SEMA7A, SEPHS1, SEPTIN11, SEPTIN3, SEPTIN6, SEPTIN8, SERPINB6, SERPINB8, SERPINB9, SERTAD1, SERTAD2, SERTAD3, SERTAD4, SESN2, SESN3, SETD7, SEZ6, SEZ6L, SFMBT1, SFMBT2, SFN, SFRP5, SGK1, SGMS1, SGPP1, SGSM3, SH2D4A, SH3BP5, SH3GLB2, SH3KBP1, SH3RF1, SH3TC1, SHANK1, SHB, SHC2, SHD, SHFL, SHISA3, SHISAL1, SHROOM1, SIL1, SIPA1L2, SIRAL2, SIRT2, SIX3, SLC10A3, SLC12A4, SLC15A1, SLC16A3, SLC16A5, SLC16A6, SLC19A3, SLC1A2, SLC1A3, SLC1A6, SLC20A2, SLC22A23, SLC24A2, SLC25A12, SLC25A21, SLC25A53, SLC27A2, SLC29A4, SLC2A1, SLC2A12, SLC2A3, SLC30A2, SLC30A3, SLC38A10, SLC38A4, SLC39A11, SLC39A8, SLC3A2, SLC43A1, SLC44A2, SLC4A2, SLC52A2, SLC66A1, SLC66A2, SLC67A1, SLC6A15, SLC6A2, SLC7A11, SLC7A2, SLC7A3, SLC7A4, SLC7A5, SLC7A7, SLC8A1, SLC8A2, SLCO1A2, SLCO2A1, SLCO3A1, SLCO5A1, SLFN12, SLFN5, SLIT3, SMAD6, SMAD7, SMAD9, SMAGP, SMARCA2, SMARCD3, SMIM10L2A, SMIM24, SMIM29, SMIM32, SMPD1, SMTN, SMTNL2, SMYD2, SNCB, SNED1, SNRPD1, SNRPF, SNTG2, SNX18, SOBP, SOCS1, SOCS2, SOCS3, SORBS1, SORBS2, SORCS1, SORCS2, SOWAHA, SOWAHB, SOWAHC, SOX2, SOX3, SOX7, SOX8, SP4, SP6, SPAG1, SPARC, SPARCL1, SPATA2L, SPHK1, SPIB, SPINT1, SPINT2, SPIRE2, SPMIP5, SPNS2, SPOCK1, SPOPL, SPRED3, SPRY1, SPSB1, SPSB3, SPSB4, SPTSSB, SRC, SRGAP1, SRGAP3, SSH3, SSTR1, SSTR2, ST3GAL1, ST6GAL1, ST6GAL2, ST8SIA2, ST8SIA3, STAC2, STAMBPL1, STAP2, STARD10, STARD8, STARD9, STAT6, STC1, STEAP2, STK10, STK33, STOM, STON1, STRA6, STRIP2, STS, STXBP5L, STXBP6, STYK1, SUN2, SUSD1, SUSD2, SVEP1, SVIL, SYBU, SYDE2, SYN3, SYNC, SYNDIG1, SYNGAP1, SYNGR1, SYNGR2, SYNJ2, SYNM, SYNPO, SYP, SYT1, SYT10, SYT11, SYT13, SYT14, SYT2, SYT3, SYT6, SYT7, SYTL5, TACC1, TACC2, TACR3, TACSTD2, TAGLN2, TANC2, TBC1D1, TBC1D10A, TBC1D10B, TBC1D12, TBC1D2, TBC1D30, TBC1D4, TBC1D9, TBL2, TBX3, TBX6, TCERG1L, TCF7L1, TCIRG1, TCP11L2, TEAD3, TECPR1, TEK, TEN1, TENM4, TENT5A, TEPSIN, TERF1, TES, TEX15, TEX264, TFAP2A, TFAP2C, TFAP2E, TFCP2L1, TFDP2, TFEB, TGFBR3, TGM1, TGM2, THBS2, THNSL2, THRB, THSD7A, THY1, TIAM1, TIGD7, TIMM17B, TIMP2, TIMP4, TINAGL1, TIPARP, TJP3, TLCD2, TLCD3B, TLE2, TLE3, TLE4, TLNRD1, TM7SF2, TMBIM1, TMC6, TMCC3, TMCO4, TMEM102, TMEM131L, TMEM132B, TMEM132D, TMEM132E, TMEM139, TMEM145, TMEM151B, TMEM154, TMEM160, TMEM163, TMEM164, TMEM175, TMEM178B, TMEM179, TMEM185A, TMEM187, TMEM191B, TMEM191C, TMEM229A, TMEM229B, TMEM238, TMEM278, TMEM35A, TMEM35B, TMEM37, TMEM51, TMEM54, TMEM59L, TMEM62, TMEM64, TMEM79, TMPRSS11E, TMPRSS13, TMPRSS2, TMSB15A, TMT1B, TMTC1, TMTC2, TMUB1, TNC, TNFRSF12A, TNFRSF19, TNFRSF8, TNFSF11, TNFSF12, TNIK, TNRC18, TNRC6A, TNS3, TOLLIP, TOM1L2, TOX, TOX3, TP53INP1, TPD52L1, TPGS1, TPM1, TPRA1, TRABD2A, TRABD2B, TRAF3IP2, TRAF4, TRAPPC6A, TRDMT1, TRDN, TRIB1, TRIB2, TRIB3, TRIL, TRIM11, TRIM14, TRIM17, TRIM22, TRIM26, TRIM36, TRIM38, TRIM46, TRIM54, TRIM8, TRIML2, TRMT9B, TRPC4, TRPM3, TRPM4, TRPM6, TRPV4, TRPV6, TSC22D4, TSEN34, TSEN54, TSHZ2, TSHZ3, TSPAN10, TSPAN15, TSPAN18, TSPAN5, TSPO, TSR3, TSSK6, TST, TTBK1, TTC21B, TTC39A, TTC7A, TTC7B, TTN, TTYH1, TUBA4A, TUBB3, TUBB4A, TUFT1, TUSC1, TVP23A, TYMP, TYRO3, UAP1L1, UBALD2, UBASH3B, UBE2J1, UBE2L6, UBE2QL1, UBL4A, UGT8, UNC13A, UNC5A, UNC5B, UNC5C, UNC5D, USP20, USP3, USP35, USP43, USP44, USP9X, UTF1, UTP20, UTRN, UTS2R, VAMP7, VAMP8, VASH2, VAT1L, VAV3, VCAN, VENTX, VEPH1, VGLL3, VIM, VIPR1, VMAC, VPS16, VPS28, VPS37B, VRTN, VSIG10, VWCE, WBP1L, WDR13, WDR35, WDR86, WDR91, WFDC2, WFIKKN1, WHRN, WIPF1, WIPF3, WIPI1, WLS, WNK2, WNK3, WNT3, WNT4, WNT5B, WNT9B, WSCD1, WSCD2, WTIP, WWC3, XKR4, YAF2, YIPF2, YPEL2, YPEL3, YPEL5, ZACN, ZBED3, ZBTB10, ZBTB18, ZBTB22, ZBTB42, ZBTB46, ZBTB7B, ZCCHC2, ZDHHC14, ZDHHC22, ZDHHC24, ZFAND2B, ZFHX2, ZFHX3, ZFHX4, ZFP69B, ZFPM1, ZFYVE19, ZFYVE21, ZFYVE9, ZIC2, ZIC3, ZIC5, ZMAT4, ZMAT5, ZNF221, ZNF239, ZNF280B, ZNF280C, ZNF292, ZNF296, ZNF316, ZNF37A, ZNF385A, ZNF395, ZNF436, ZNF440, ZNF462, ZNF467, ZNF469, ZNF483, ZNF485, ZNF488, ZNF518B, ZNF521, ZNF524, ZNF552, ZNF573, ZNF589, ZNF608, ZNF641, ZNF703, ZNF704, ZNF750, ZNF763, ZNF799, ZNF823, ZNF860, ZNF862, ZNF891, ZNHIT2, ZNRF2, ZRSR2, ZSCAN10, ZSCAN2, ZSWIM8
